Paper: PMC3649967
Gene lists read by software from the paper's tables and supplementary files (Rummagene). Names were converted to human gene symbols, whatever the organism studied; row order is not kept.

Column: pgen.1003484.s024.xls-Sheet1-Gene_name
Caption: of PolyPhen2 [12] and SIFT [11] and (c) high-confidence LoF variants (Tables S7 and **S8**)  List of 555 rare (<1%) loss-of-function variants within essential genes identified in the 1000G phase 1 data.(XLS)  Click here for additional data file
Genes (400): AATF ABCA12 ABCB7 ACE ACLY ADAM19 ADAM22 ADAMTS9 AEBP1 AFF4 AGPAT2 AHCTF1 AHI1 ANAPC2 ANGPTL6 ANKRD11 APLNR APLP2 APOB APOH ARFGEF2 ASL ATP1A3 ATP2A1 ATP7B ATR ATXN2 AVIL B3GALNT1 BARD1 BBS1 BCAR1 BCAT2 BCL10 BCL2L11 BCLAF1 BMPER BPTF BRCA2 BRD2 BSND BUB1 BYSL C2CD3 CALCRL CAPN2 CBL CC2D1A CCDC47 CDAN1 CDC20 CDON CENPC CFTR CHAT CIAPIN1 CLCN3 CLCN7 CLDN7 CNGB1 COL11A1 COL19A1 COL3A1 COL7A1 COLQ CPB2 CPT1A CPVL CRIPTO CRLF1 CUBN CUL7 CYFIP1 DBT DCC DEFB1 DGAT2 DGKD DHCR7 DHX58 DMBT1 DNAH5 DNAJC24 DNMT3A DNMT3L DPPA4 DSC3 DSG3 DSG4 DSP DST DYNC2H1 EGFR EHMT2 EIF2AK4 EPC1 ERBB4 ERC1 ERCC1 ERCC5 ERN1 EXTL3 EYA4 F10 F2 FANCD2 FAT1 FBLN1 FBXW8 FLCN FLG FLII FMN1 FOLR1 FOXN4 FRAS1 FREM1 FSHR FTO FUZ GABPB1 GABRA1 GBE1 GDF3 GFRA1 GJB3 GNB5 GNE GPHN GPI GRIA2 HAND2 HAP1 HEG1 HELT HGF HMGCR HOXD12 HSD17B2 HSPG2 HTR2B HTR4 HYDIN IFT172 IGF2 IL11RA INKA1 INSR INTS1 ISL1 ITGA3 ITGA4 ITGA7 ITGB2 ITPR1 KCNH2 KDR KIDINS220 KIF16B KIF22 KIF5A KMT2E KNL1 LAMA1 LAMA2 LAMA3 LAMA4 LAMA5 LAMB1 LAMB2 LATS1 LEF1 LGR5 LIFR LIG1 LIG4 LIMS1 LMAN1 LMO7 LMTK2 LNPK LPAR1 LRP1 LRP1B LRP2 LRRK2 LSR LTBP2 LUZP1 LY6E MADD MAEA MAGI2 MAP1B MCOLN3 MEP1B MFN2 MGRN1 MIB1 MLH1 MRTFA MST1R MTAP MTR MYB MYH10 MYH6 NALCN NBEA NCAM1 NCDN NCOR1 NCOR2 NDUFV2 NEB NEK1 NEK7 NELL1 NF2 NFAT5 NHERF1 NPHP3 NPHS1 NR5A2 NSD1 NTRK3 NUP133 NUP98 OAT OCA2 P2RY4 PALLD PAM PATZ1 PCCA PCID2 PCSK5 PCSK6 PDGFB PDGFRB PEX11B PEX13 PHC1 PHIP PIK3C3 PIKFYVE PINX1 PISD PKD1L1 PKHD1 PKP2 PLA2G3 PLCB4 PLCG1 PLEKHA1 PLK4 PLXNB2 PLXND1 PMM2 POGLUT1 POLE POMGNT1 POMT1 POU5F1 PRKACA PROP1 PRPF31 PTCH1 PTK2 PTPN23 PTPRB PTPRS RAB23 RACGAP1 RAD21 RAD51B RAP1B RAPSN RASA3 RASSF9 RERE RESP18 RFX3 RFX6 RGMA RGS4 RICTOR RIGI RINT1 RIPK4 RIPPLY3 ROBO2 RORA RPGRIP1L RPL29 RPSA RTTN RUNX3 RYR1 S100A4 SAA2 SCD SCN2A SCN5A SCN8A SCN9A SEMA3A SEMA3C SEMA4C SEMA5A SETD2 SF1 SH3PXD2B SHC1 SIN3B SKIC2 SKIL SLC12A1 SLC17A5 SLC19A1 SLC23A1 SLC25A19 SLC26A3 SLC2A8 SLC2A9 SLC34A1 SLC34A2 SLC35A1 SLC7A7 SLCO2A1 SNAPIN SPEF2 SPINK1 SPINK5 SPINT1 SPTA1 SPTB SRRT SSRP1 SUPV3L1 SYK SYNE1 SZT2 TAB2 TAF6 TANC2 TBX6 TCF4 TCIRG1 TCTN1 TET2 TFB1M TGFBR1 TGFBR2 TGIF1 TGM1 THAP11 TIE1 TIMELESS TJP2 TMEM67 TMPRSS6 TOR1AIP1 TP63 TRRAP TSG101 TSHZ2 TTC7A TTC8 TTL TTN TTYH1 TULP3 TYR UNC45B UPK2 UROS VAMP1 VCAM1 VIPR1 VPS13D VPS53 WDR19 WDR55 WLS WNT11 WNT7B WRN WWOX XDH XIRP2 XRCC1 XRCC2 ZBTB17 ZFAT ZFP42 ZFPM1 ZIC4 ZNF335 ZPR1

Column: pgen.1003484.s023.xls-Sheet1-Gene_name
Caption: by a consensus of PolyPhen2 [12] and SIFT [11] and (c) high-confidence LoF variants (**Tables S7**)  List of 6,506 rare (<1%), putatively damaging exonic missense variants within essential genes identified in the 1000 Genomes Phase 1 data.(XLS)  Click here for additional data file
Genes (1628): AATF ABCA1 ABCA12 ABCA3 ABCB7 ABCE1 ABHD5 ABL1 ACACA ACADL ACAN ACE ACHE ACLY ACO1 ACTG1 ACTR3 ACVRL1 ADA ADAM12 ADAM17 ADAM19 ADAM22 ADAMTS1 ADAMTS9 ADAR ADARB1 ADCY3 ADCY7 ADCYAP1 ADD1 ADGRA2 ADGRG6 ADNP ADRA2B ADRB1 ADRM1 AEBP1 AFDN AFF1 AFF4 AFG3L2 AGPAT2 AGRN AGRP AGT AHCTF1 AHI1 AHR AIMP2 AIP AKAP6 AKT1 ALAS1 ALAS2 ALDH1A2 ALDH5A1 ALOX12B ALPL ALPP ALX4 AMBRA1 AMER1 AMN ANAPC2 ANGPT2 ANGPTL4 ANGPTL6 ANK1 ANK2 ANKRD11 ANKRD17 ANXA7 AP3B1 AP3D1 APC APEX1 APH1A APLNR APLP2 APOB APOH APRT AQP1 AQP2 AQP5 ARAF ARFGEF2 ARFRP1 ARHGAP1 ARHGAP35 ARHGAP5 ARID1A ARID3A ARID3B ARID4B ARID5B ARL13B ARL3 ARNT2 ASAH1 ASH2L ASL ASPA ASS1 ASXL2 ATAD5 ATE1 ATF4 ATG16L1 ATG7 ATG9A ATMIN ATN1 ATOH8 ATOX1 ATP1A1 ATP1A2 ATP2A1 ATP2C1 ATP7A ATP7B ATR ATRX AURKA AURKB AVIL AVP AVPR2 AXIN1 AXIN2 AZIN1 B3GNT5 B4GALT1 BACE1 BAG1 BAG3 BAG6 BAHCC1 BARD1 BARHL2 BBS1 BBS4 BCAR1 BCAT2 BCKDK BCL10 BCL2L1 BCL6 BCLAF1 BCOR BDKRB2 BDNF BICC1 BIN1 BIRC6 BLM BLMH BMP1 BMP10 BMP2 BMP4 BMP5 BMP8B BMPER BMPR1A BMPR2 BNC2 BPNT2 BPTF BRCA1 BRCA2 BRD2 BRD4 BSND BUB1 BYSL C2CD3 CA4 CABIN1 CACNA1A CACNA1B CACNA1C CACNA1S CACNA2D2 CACNB1 CACNB2 CADPS CALCRL CALD1 CALR CAMLG CANX CAPN2 CAPN5 CAPNS1 CARD10 CASP8 CASP9 CASR CBFA2T2 CBL CBS CBX2 CBY1 CC2D1A CCDC174 CCDC40 CCDC86 CCM2 CCN1 CCN2 CCNB1 CCNB2 CCNF CCNK CCT3 CD247 CDAN1 CDC20 CDC45 CDC7 CDCA8 CDH1 CDH2 CDH5 CDK2 CDK5 CDK5RAP2 CDON CDS2 CDSN CECR2 CELSR1 CELSR3 CENPC CENPE CERT1 CFTR CHAF1A CHAT CHD2 CHD7 CHD8 CHGA CHKA CHMP5 CHRD CHRNA1 CHRNA3 CHRNA4 CHRNA7 CHRNG CHUK CIAO3 CIMAP3 CIT CLCN3 CLCN7 CLDN1 CLDN5 CLEC1B CLPS CNGA2 CNGB1 CNTF CNTN1 CNTNAP1 COL10A1 COL11A1 COL12A1 COL17A1 COL19A1 COL1A1 COL1A2 COL2A1 COL3A1 COL4A1 COL4A2 COL5A1 COL7A1 COLQ COMMD1 COPS5 COPS8 COQ7 COX15 CPB2 CPS1 CPT1A CPT1B CPVL CRB1 CRB2 CREB3L2 CREB5 CREBBP CRIM1 CRLF1 CSF1 CSF1R CSRNP1 CSRP3 CTBP1 CTBP2 CTSL CTTN CUBN CUL3 CUL7 CUX1 CUX2 CXADR CXCL14 CXCR4 CXXC1 CYFIP1 CYP11A1 CYP11B2 CYP1A2 CYP24A1 CYP26A1 CYP26B1 CYP51A1 CYP7A1 CYS1 DAAM1 DAB2 DACT1 DAND5 DAP3 DAXX DBH DBI DBT DCC DCHS1 DCLRE1B DCTN1 DDAH1 DDC DDX11 DDX17 DDX20 DDX5 DEFB1 DGAT2 DGCR8 DGKD DHCR24 DHCR7 DHX29 DHX58 DICER1 DLC1 DLD DLG1 DLL1 DLX3 DMAP1 DMBT1 DMBX1 DMD DMRT2 DMTF1 DNAH5 DNAJA3 DNAJC17 DNAJC6 DNASE2 DNM1 DNM1L DNM2 DNMT1 DNMT3A DNMT3B DNMT3L DOCK1 DOK7 DOT1L DPAGT1 DPH1 DRAP1 DRD1 DRGX DSC3 DSCAM DSCAML1 DSG2 DSG3 DSG4 DSP DST DTL DUSP6 DVL2 DVL3 DYNC1H1 DYNC2H1 DYNC2LI1 DYRK1A E2F3 E2F4 E4F1 EBF2 ECD ECE1 ECEL1 ECT2 EDA EDAR EDARADD EDN3 EDNRB EFNB2 EGFL7 EGFR EGR2 EHD1 EHMT1 EHMT2 EIF2AK3 EIF2AK4 EIF6 ELF3 ELF5 ELK3 ELL ELN ELOA ELOVL4 ELP1 EN1 ENDOG ENG ENO1 ENPP2 EP300 EP400 EPAS1 EPB41L5 EPC1 EPHB4 EPO EPOR ERBB2 ERBB3 ERBB4 ERCC1 ERCC2 ERCC3 ERCC4 ERCC5 ERF ERG ERI1 ERN1 ERRFI1 ESPL1 ESRRB ETS1 ETV5 EVC EVX1 EVX2 EXOC4 EXOC6 EXT2 F10 F2 F2R F2RL1 F3 F5 F7 F9 FAF1 FAH FANCD2 FANCL FASN FAT1 FAT4 FBLN1 FBN1 FBXO11 FBXO5 FBXW8 FDFT1 FECH FEN1 FERMT1 FERMT2 FERMT3 FES FGF18 FGFR1 FGFR2 FGFR3 FGFRL1 FGG FGL2 FH FIGN FKBP4 FKRP FKTN FLCN FLG FLI1 FLII FLNA FLNB FLNC FLRT2 FLRT3 FLT4 FMN1 FN1 FNDC3B FNTB FOLR1 FOS FOSL1 FOXA1 FOXA2 FOXB1 FOXC2 FOXF1 FOXF2 FOXH1 FOXJ1 FOXL1 FOXL2 FOXM1 FOXN1 FOXN4 FOXO1 FOXP1 FOXP2 FOXP3 FOXP4 FRAS1 FREM1 FREM2 FSTL1 FTO FURIN FUS FUT8 FUZ FXR1 FZD2 FZD5 G2E3 G3BP1 G6PD GAB1 GABBR1 GABRB3 GABRD GAD1 GADD45GIP1 GALC GAMT GAP43 GATA4 GATA6 GATAD2A GBE1 GBX2 GCM2 GDF3 GDNF GFI1B GFRA1 GFUS GGCX GHR GIGYF2 GINS1 GIT1 GJA5 GJB2 GJB3 GJB5 GJC1 GLCE GLG1 GLI2 GLI3 GLIS3 GLRA1 GLRX3 GNA13 GNAO1 GNAS GNB5 GNE GNL3 GPC3 GPD2 GPHN GPI GRB10 GRHL3 GRID2 GRIN2B GRK2 GSC GSN GSS GTF2IRD1 GTF3C1 GUSB GYS1 HADHA HAP1 HAPLN1 HAS2 HCN4 HDAC4 HECTD1 HEG1 HELT HEMK2 HERC2 HES1 HEXIM1 HHAT HHIP HIF1A HINFP HIP1 HIRA HK2 HLX HMBS HMGCL HMGCR HMOX1 HMX3 HNF1A HOPX HOXA1 HOXA13 HOXA2 HOXA3 HOXB1 HOXB2 HOXB3 HOXB4 HOXC4 HOXD11 HOXD12 HOXD13 HOXD3 HP HPGD HS2ST1 HS3ST1 HSD17B2 HSD17B4 HSD3B7 HSF1 HSP90AB1 HSP90B1 HSPA5 HSPD1 HSPG2 HTR2B HTR2C HTR4 HTT HUS1 HUWE1 HYAL2 HYDIN HYOU1 IFT122 IFT172 IFT52 IFT57 IFT80 IFT88 IGF1R IGF2R IHH IKBKB IKZF2 IL11RA IL6ST ILF3 ILK INCENP INHBA INPP4A INPP5A INPP5E INPP5K INPPL1 INSR INTS1 INTS6 INTU INVS IPPK IRS1 ISLR2 ITGA3 ITGA4 ITGA5 ITGA6 ITGA7 ITGA8 ITGA9 ITGAV ITGB2 ITGB3 ITGB4 ITGB8 ITPA ITPR1 ITSN1 IVNS1ABP JAG1 JAG2 JAK1 JAK2 JAM3 JARID2 JPH1 JPH2 JUP KAT2A KAT5 KAT6A KAT6B KCMF1 KCNA2 KCNH2 KCNJ1 KCNJ10 KCNJ6 KCNK5 KCNQ3 KDM1A KDM5A KDM6B KDR KIAA0586 KIDINS220 KIF16B KIF1A KIF1B KIF22 KIF26A KIF26B KIF2A KIF3A KIF3B KIF5A KIF5B KIF7 KIRREL1 KIT KLF3 KLF5 KLF6 KMT2A KMT2C KMT2E KMT5A KNL1 KPNB1 KRT1 KRT10 KRT14 KRT19 KRT4 KRT5 KRT6A KRT6B L1CAM L3MBTL3 LAMA1 LAMA2 LAMA3 LAMA4 LAMA5 LAMB1 LAMB2 LAMB3 LAMC1 LAMC2 LARGE1 LATS2 LBR LBX1 LDB1 LDB3 LEF1 LEFTY1 LEFTY2 LFNG LGR4 LGR5 LHX4 LHX6 LIAS LIFR LIG1 LIG3 LIG4 LIN28A LIPI LLGL1 LLGL2 LMAN1 LMF1 LMNB1 LMNB2 LMO7 LMTK2 LMX1A LOX LPAR4 LPIN1 LPP LRP1 LRP1B LRP2 LRP4 LRP5 LRP6 LRPAP1 LRRK2 LSM4 LSR LTBP1 LTBP2 LTN1 LUZP1 MACF1 MAD1L1 MADD MAFB MAGI2 MAML1 MAN1A2 MAP1B MAP2K5 MAP3K11 MAP3K12 MAP3K3 MAP3K4 MAP3K7 MAP3K8 MAP4K4 MAP6 MAPK7 MAPK8IP1 MAPK8IP3 MARCKSL1 MARK3 MB MBD3 MBD4 MBTPS1 MC2R MCM10 MCM2 MCM3 MCM3AP MCM4 MCM6 MCM7 MCM9 MCOLN3 MCPH1 MDFI MDM4 MECOM MED1 MED12 MED24 MEF2C MEFV MEIS1 MEOX2 MEP1B MESP2 MET MFN1 MFN2 MGAT1 MGRN1 MIB1 MKKS MKS1 MLH1 MLPH MMP14 MMUT MN1 MNAT1 MNT MOCS1 MORC3 MOSPD3 MPI MRE11 MRTFA MRTFB MSGN1 MST1R MTA2 MTAP MTBP MTERF4 MTF1 MTHFD1 MTHFD2 MTMR2 MTOR MTR MUS81 MUSK MYBL2 MYC MYCBP2 MYCN MYF6 MYH10 MYH11 MYH6 MYH9 MYL1 MYL7 MYO18B MYO1E MYO5A MYOCD MYOG MYT1 NACA NALCN NASP NBEA NBN NCAPG2 NCDN NCF4 NCKAP1 NCOA3 NCOA6 NCOR1 NCOR2 NCSTN NDRG3 NDST1 NDUFV2 NEB NEDD4 NEK1 NELFB NELL1 NEO1 NES NEUROD4 NEUROG2 NF1 NFASC NFAT5 NFATC1 NFATC3 NFE2 NFE2L1 NFKB1 NFKBIA NFKBIZ NGF NHERF1 NIPBL NKX2-3 NLE1 NME1 NOA1 NODAL NOG NOS3 NOTCH2 NOTO NOVA1 NPAS3 NPEPPS NPHP3 NPHS1 NPHS2 NPM1 NPR2 NPR3 NPRL3 NR3C1 NR5A1 NRDC NRG1 NRG2 NRP1 NRP2 NRXN2 NSD1 NSD2 NSRP1 NTRK1 NTRK2 NTRK3 NUAK1 NUAK2 NUMA1 NUMB NUP155 NUP214 NUP50 NUP98 NUSAP1 NXN OAT OCA2 ODC1 ODF2 OPA1 OTC OVOL1 OVOL2 OXCT1 OXSR1 P2RY4 PAK4 PALB2 PALLD PAM PARD3 PARG PARP1 PARVA PAX4 PAX5 PAX7 PAXIP1 PBRM1 PCCA PCDH10 PCGF2 PCK1 PCSK1 PCSK5 PCSK6 PCYT1A PDCD10 PDE2A PDE4D PDGFA PDGFRA PDGFRB PDIA3 PDLIM3 PDPN PDS5B PDX1 PERP PES1 PEX2 PEX5 PEX7 PFAS PFKFB3 PFKM PGM3 PHACTR4 PHC1 PHGDH PIK3CB PIK3R1 PIKFYVE PINX1 PIP4K2B PIP5K1C PISD PITPNA PITX1 PKD1 PKD1L1 PKD2 PKDCC PKHD1 PKM PKNOX1 PKP2 PLA2G3 PLAGL1 PLCB1 PLCB3 PLCB4 PLCG1 PLEC PLK1 PLK4 PLOD3 PLPP3 PLXNB2 PLXND1 PMM2 PMP22 PMPCB PNN PNPLA6 PNPLA8 PNPT1 PODXL POFUT1 POFUT2 POLB POLD1 POLE POLG POLL POLR1B POLR2A POMC POMGNT1 POMT1 POR POSTN POT1 POU2F1 POU2F2 PPARD PPARG PPARGC1A PPARGC1B PPHLN1 PPM1F PPM1K PPME1 PPP1R10 PPP1R12A PPP1R14C PPP1R15B PPP1R3C PPP2CA PPP4C PRDM1 PRICKLE1 PRKAB1 PRKD1 PRKDC PRKRA PRMT1 PROCR PROKR2 PROS1 PROX1 PRPF3 PRPF31 PSAP PSEN1 PSMC3 PSMD4 PSMD7 PSMG1 PTCH1 PTF1A PTGIR PTGS1 PTH1R PTHLH PTK2 PTK7 PTPMT1 PTPN23 PTPN6 PTPRB PTPRC PTPRJ PTPRS PTRH2 PTS PYGO2 RAB23 RAD17 RAD50 RAD51 RAD51C RAD51D RAD54L2 RAD9A RAD9B RAF1 RAI1 RAMP2 RANBP2 RANBP9 RANGAP1 RAP1A RAPGEF2 RAPSN RARA RASA1 RASA3 RASIP1 RASSF9 RAX RB1 RB1CC1 RBBP6 RBBP8 RBL1 RBL2 RBM15 RBM19 RCE1 REC8 RECK RELB RELN RERE REST RET REV1 REV3L RFNG RFX1 RFX4 RFX6 RGMA RGMB RGS14 RICTOR RIF1 RIGI RIMS1 RINT1 RIPK1 RIPK4 RIPPLY2 RLN1 RMI1 RNASEH1 RNF111 ROBO2 ROBO3 ROCK1 ROCK2 ROR1 ROR2 RPA1 RPGRIP1L RRN3 RTL1 RTN4 RTTN RUNX1 RUNX1T1 RUNX2 RUNX3 RYK RYR1 RYR2 S1PR1 S1PR2 S1PR4 SAFB SALL1 SALL3 SALL4 SAV1 SBF1 SCARB1 SCD SCHIP1 SCN1A SCN1B SCN2A SCN3A SCN4A SCN5A SCN8A SCN9A SCNN1A SCNN1B SCNN1G SCO2 SCRIB SCUBE1 SDHD SEC24B SEL1L SEMA3A SEMA3C SEMA4C SEMA5A SERPINB5 SERPINC1 SERPIND1 SERPINH1 SETD2 SETDB1 SFN SH2D3C SH3PXD2B SHB SHC1 SHH SHISA2 SHOC2 SHROOM3 SIL1 SIM1 SIM2 SIN3A SIN3B SIRT1 SIRT6 SKI SKIC2 SLC11A2 SLC12A1 SLC12A2 SLC12A5 SLC17A5 SLC17A7 SLC18A2 SLC18A3 SLC19A1 SLC1A2 SLC20A1 SLC23A1 SLC23A2 SLC25A12 SLC25A19 SLC25A26 SLC25A37 SLC26A3 SLC27A4 SLC2A2 SLC2A8 SLC30A1 SLC30A4 SLC31A1 SLC34A1 SLC34A2 SLC35A1 SLC39A4 SLC40A1 SLC4A1 SLC4A2 SLC4A4 SLC5A3 SLC6A11 SLC6A4 SLC6A5 SLC6A9 SLC7A10 SLC7A7 SLC9A1 SLCO2A1 SLIT2 SLX4 SMAD6 SMARCA4 SMARCAD1 SMARCC1 SMCHD1 SMO SMOC1 SMPD3 SMTN SMYD1 SNAI1 SNAI2 SNAP23 SNRNP200 SNX13 SNX27 SOCS7 SOS1 SOX18 SOX4 SOX5 SOX6 SOX9 SP1 SP4 SP7 SP8 SPDEF SPEF2 SPEG SPEN SPINK5 SPINT1 SPNS1 SPRY1 SPRY2 SPRY4 SPTA1 SPTB SPTBN1 SRC SREBF1 SREBF2 SRF SRRT SSBP3 ST14 STAMBP STAR STAT5A STAT5B STIL STIM1 STK11 STK36 STRAP STX1A STX4 STXBP3 STXBP5 SUDS3 SUFU SULF2 SUMF1 SUPV3L1 SURF1 SV2A SYNE1 SYNJ1 SYT2 SYT5 SZT2 TAB1 TACC3 TAF10 TAF4 TAF6 TAF8 TAL2 TANC2 TAPT1 TAX1BP1 TBR1 TBX10 TBX15 TBX18 TBX2 TBX20 TBX22 TBX5 TBX6 TBXT TCEA1 TCF12 TCF21 TCF3 TCF7L1 TCF7L2 TCIRG1 TCOF1 TEAD1 TEAD2 TEAD4 TEK TELO2 TERF1 TERF2 TET2 TF TFB1M TGFB3 TGFBR1 TGFBR2 TGFBR3 TGIF1 TGM1 TH THBD THBS1 THOC5 THRA TIE1 TIMELESS TJP2 TK1 TKT TLN1 TMEM38B TMEM67 TMPRSS6 TNFAIP3 TNIP1 TNKS2 TNNT2 TNS3 TOP3A TOPBP1 TOR1AIP1 TP53BP2 TP73 TPI1 TPM3 TPP1 TRAF2 TRAF4 TRAF6 TRAIP TRIM28 TRIO TRIOBP TRIP11 TRO TRPM6 TRPM7 TRPS1 TRRAP TSC1 TSC2 TSHR TSHZ1 TSHZ2 TSHZ3 TTBK2 TTC7A TTL TTN TTYH1 TULP3 TWSG1 TXN TXNRD1 TXNRD2 TYRP1 UBA3 UBA5 UBA6 UBC UBE2I UBE3A UBR2 UBR4 UGCG UGDH UNC13A UNC45B UNC5B UNC5C UNC79 UPF2 UPK2 UROD UROS USE1 USF2 USP16 USP5 USP8 VAC14 VANGL2 VCAM1 VCAN VCL VCP VEGFA VEGFC VEZT VGF VIPR1 VPS13D VPS53 WASF1 WASF2 WDR1 WDR19 WDR36 WDR55 WDR83 WFS1 WLS WNK1 WNT1 WNT11 WNT2 WNT4 WNT5A WNT7B WNT9A WNT9B WRN WT1 WWOX WWTR1 XAB2 XDH XIRP2 XPA XRCC1 XRCC2 XRCC4 YAP1 ZBTB17 ZBTB20 ZEB1 ZFAT ZFP36L2 ZFP42 ZFP57 ZFPM1 ZFPM2 ZFR ZIC3 ZIC4 ZIC5 ZMIZ1 ZMPSTE24 ZNF274 ZNF335 ZNF830 ZPR1

Column: pgen.1003484.s026.xls-Sheet1-Gene_name
Caption: Complete Genomics ([29], http://www.completegenomics.com/public-data/69-Genomes/) and observed comparable results (see Text S1, Figures S9 and **S10**)  List of 84 rare (<1%) loss-of-function variants within essential genes identified in 54 CGI whole-genome sequences of HapMap individuals.(XLS)  Click here for additional data file
Genes (76): ABCB7 ACAN AHCTF1 AHI1 ALG13 APOB ATG7 AVIL BCAR1 BCL10 BCL6 BMP1 CABIN1 CDON CFTR COL11A1 COL5A2 CTSL CYFIP1 DNAH5 DSC3 ERCC1 FANCD2 FLG FSHR GABPB1 GEMIN2 GJB5 GSN KIF2A KNL1 LAMA1 LIFR LIMS1 LMF1 LRRK2 MAD1L1 MITF MST1R MYL1 NCOA6 NELL1 NF2 PCID2 PCSK6 PDS5B PEX5 PIKFYVE PLA2G3 PLEC PMP22 RAD21 RGMA RIPPLY3 RUNX1 RYR1 RYR2 SAA2 SALL1 SEC24B SENP1 SLC2A8 SLC34A1 SNRPN SPEF2 SPEN TET2 TJP2 TPP1 TULP3 TXNRD1 UNC45B VHL WWOX XIRP2 ZFP36L2

Column: pgen.1003484.s027.xls-Sheet1-ABCA12
Caption: with de novo events, 179 genes are hit by events exclusively in ASD cases (**Table S11**)  List of 179 essential genes with de novo variants in ASD cases and no variants in family-based controls.(XLS)  Click here for additional data file
Genes (178): ACLY ACTN4 ADAM22 ADNP AFF4 ALOX12B ANK2 AP3D1 APAF1 APH1A APLNR APOB ARNT ARNT2 BCL6 BIRC6 BMP1 BRCA2 BRD1 C2CD3 CACNA1A CACNA1S CACNA2D2 CADPS CASK CD247 CDH5 CDON CDX2 CHD2 CHD7 CHD8 CIT CLCN7 CNGB1 CNOT3 COL12A1 CTNNB1 CUBN CUL3 CYP1A2 DAB2 DAG1 DBNL DDB1 DDX20 DGCR8 DHX9 DICER1 DNAH5 DNMT3A DYRK1A EGFR ELL ELP1 ENPP2 EP400 EWSR1 FAT1 FBXL5 FN1 FOXP1 GABRB3 GAD1 GALC GNAS GRIN2B GTF2IRD1 GTF3C1 HDAC1 HTR4 INCENP INTU ISLR2 ITGA3 ITGA5 ITGA7 ITGB2 ITPR1 JUP KMT2A KMT2C KMT5B LAMB2 LAMB3 LLGL1 LRP2 LTBP1 LUZP1 MARK2 MCM2 MCOLN3 MCPH1 MDM2 MEF2C MRTFB MST1R MTMR2 MYB MYCBP2 MYH10 MYH9 NCKAP1 NCOR1 NFASC NFIA NR2F1 NR3C2 NR4A2 NR5A2 NUAK1 NUP133 NUP98 OXCT1 PBRM1 PFKM PIAS1 PLEC PLOD3 POLR2A PPM1D PPP1R15B PROS1 PSEN1 PTEN PTK7 RELN REST RGMA RIC8A ROBO1 ROCK1 RYR1 SAFB SBF1 SCHIP1 SCN1A SCN2A SCRIB SEL1L SETD2 SF1 SH2B1 SH2D3C SLC17A6 SLC40A1 SLC4A2 SLC6A4 SLC7A7 SLC9A1 SMAD2 SMARCC1 SMCHD1 SP7 STIL STK11 STK36 STXBP1 STXBP3 SYNE1 TANC2 TBR1 TBX18 TBX4 TCF3 TCF4 TCF7L1 TOP1 TRIO TRPM7 TRRAP TSC2 TUBG1 UBR3 UPF1 WDR55 WNT5A ZNF335

Column: pgen.1003484.s025.xls-Sheet1-Gene_name
Caption: Genomics ([29], http://www.completegenomics.com/public-data/69-Genomes/) and observed comparable results (see Text S1, Figures S9 and S10, **Tables S9**)  List of 553 rare (<1%), putatively damaging exonic missense variants within essential genes identified in 54 CGI whole-genome sequences of HapMap individuals.(XLS)  Click here for additional data file
Genes (394): ABCA1 ABCA3 ACE ACHE ACLY ACVRL1 ADAM19 ADAMTS9 ADCY3 AFG3L2 AGPAT2 AGT AHI1 AHR AIP ALDH5A1 AMN ANGPTL4 ANK2 AP1G1 AP1M1 APAF1 APEX1 APOB ARHGAP1 ARHGAP5 ARID3A ARNT2 ATAD5 ATG7 ATP7A ATP7B AVIL B3GNT5 BACE1 BAHCC1 BARD1 BCLAF1 BIN1 BIRC5 BIRC6 BMP1 BMPER BNC2 BRD2 BYSL CABIN1 CACNA1B CACNA1C CACNA1S CAPN5 CARD10 CASP9 CBS CC2D1A CCDC174 CCDC40 CCR10 CCT3 CDAN1 CDC73 CDK5 CELSR1 CELSR3 CENPA CERT1 CFTR CHAF1A CHD2 CIMAP3 CIT CNGA2 CNGB1 CNTF COL11A1 COL12A1 COL19A1 COL1A2 COL4A2 COL5A2 COL7A1 CPT1B CRB2 CSF1R CTBP2 CUBN CUL7 CXCL12 CYP24A1 DAAM1 DCHS1 DDC DDX20 DHX58 DLX6 DMBT1 DMD DNAH5 DNM2 DSG2 DSP DST EGR2 EIF2AK4 ENG ENPP2 EPHB4 ERBB2 ERCC3 ESPL1 EXT2 F2R F5 F9 FASN FAT1 FAT4 FBLN1 FBXO11 FES FIGN FLG FLNA FLNB FLNC FN1 FOXM1 FOXN1 FOXN4 FRAS1 GALC GATAD2A GBE1 GDF11 GHR GJA1 GJB3 GLI2 GPD2 GPHN GPI GRIP1 GSN GSS GTF2IRD1 GYS1 HADHA HECTD1 HGF HHIP HK2 HMOX1 HOXD13 HSD17B2 HSD17B4 HSD3B7 HTR4 HYDIN IFT172 IFT52 IFT80 IGF2R INHBA IPPK ITGA3 ITGA7 ITGB2 ITGB3 ITGB4 ITPR1 JARID2 KCNJ10 KCNK5 KDM5A KIF16B KIF26A KIF26B KIF7 KMT2C KNL1 KRT19 KRT4 KRT6A LAMA1 LAMA2 LAMA3 LAMA5 LAMB3 LARGE1 LBR LGR4 LHX1 LHX4 LIPI LLGL2 LMAN1 LMF1 LMO7 LPAR4 LPIN1 LRP2 LRP4 LRP5 LRRK2 LSR LTBP4 LTN1 MACF1 MAD1L1 MAPK7 MAPK8IP3 MC2R MCM3 MCM4 MCM6 MCM7 MEF2A MEFV MEP1B MITF MMUT MNAT1 MSGN1 MTBP MTOR MYH11 MYH6 MYH9 MYO18B NACA NCAPG2 NCOR2 NEB NFATC1 NFKBIZ NGF NHERF1 NLE1 NOA1 NPHP3 NPR2 NR3C1 NRXN2 NTF3 NUAK1 OPA1 OXCT1 PAK4 PAM PAX4 PAX7 PAXIP1 PCDH10 PFAS PIKFYVE PISD PKD1 PKD1L1 PKHD1 PLEC PLOD3 PLXND1 PMM2 PNN POFUT1 POLD1 POLE PPARGC1B PPHLN1 PPM1K PPP1R12A PPP1R14C PRDM1 PRDM16 PRKDC PROKR2 PROS1 PTK7 PTPRC PTPRS RAI1 RANBP2 RAPSN RASA3 RB1 REV3L RFX6 RGS14 RIGI RIMS1 RIPK1 ROBO1 ROBO2 ROBO3 ROCK1 RTL1 RYK RYR1 RYR2 SAA2 SALL1 SALL4 SBF1 SCN4A SCN9A SCNN1A SCNN1B SETD2 SETDB1 SHISA2 SHROOM3 SIL1 SIM2 SIN3B SIRT1 SKIC2 SKIL SLC18A2 SLC25A37 SLC27A4 SLC2A2 SLC2A8 SLC34A1 SLC34A2 SLC35A1 SLC40A1 SLC4A1 SMOC1 SMYD1 SP7 SPEG SPEN SPINT1 SPTA1 SSRP1 STK11 STK36 SULF2 SYNE1 SYT5 SZT2 TAB1 TACC3 TAF4 TAF6 TAPT1 TBX18 TBX3 TBX6 TCF7L1 TEAD4 TELO2 TENM4 TET2 TFB1M TGFBR3 TIMELESS TJP2 TLN1 TMPRSS6 TNNI3 TOP3A TOR1AIP1 TPM1 TRIM71 TRIOBP TRO TSC2 TSHR TSHZ2 TTN TYRP1 UBR4 UNC45B UNC79 UPK2 UROD VCAN VEZT VPS13D WDR19 WFS1 WNK1 WNT2 WNT9B XAB2 XDH XRCC1 XRCC2 ZBTB17 ZFP36L2 ZIC4 ZMIZ1 ZNF274
